Paper: PMC8465026
Gene lists read by software from the paper's tables and supplementary files (Rummagene). Names were converted to human gene symbols, whatever the organism studied; row order is not kept.

Column: cancers-13-04704.nxml--Target_Antigen
Caption: been tested against cell lines, in vitro and in animal models, of pediatric sarcomas (**Table 2**)  New CAR T cell targets for pediatric sarcoma currently under development in pre-clinical modelsEWS-FLI-1EPHA2fAchRFGFR1IGF-1RIL11RaNKG2DPAPPAPDGFRAROR1VEGFR2
Genes (7): EPHA2 FGFR1 KDR KLRK1 PAPPA PDGFRA ROR1
